Paper: PMC7498570
Source: Rummagene, which extracts columns of genes from supplementary tables. Genes are given as human symbols even where the study used another organism, and not in the table's order.

Column: fonc-10-01657.nxml--CSC_biomarkers
Caption: have been identified as biomarkers of CSCs in various types of cancers (39, 53–55). **Table 1**  CSC biomarkers and their related characteristicsCD133CD44CD24CD49fABCG2CD90EPCAMALDHLgr5CD177CXCR4BMI-1
Genes (9): EPCAM, ITGA6, CXCR4, ABCG2, CD44, CD177, THY1, PROM1, CD24
